Gene lists read by software from the paper's tables and supplementary files (Rummagene). Names were converted to human gene symbols, whatever the organism studied; row order is not kept.

Genes (10): BIRC5 BUB1 CCNB2 CDC45 KIF20A NDC80 NUSAP1 PTTG1 RRM2 TOP2A
Column: main.nxml-Table_3-Name

Paper: PMC12049835
